Source: Rummagene, which extracts columns of genes from supplementary tables. Genes are given as human symbols even where the study used another organism, and not in the table's order.

Genes (7): BGLAP CA1 COL1A1 GAPDH IBSP RUNX2 SPP1
Column: CPR-57-e13547.nxml-TABLE_2-Gene

Genes (6): EXT2 INPPL1 NAB2 PIP4K2A POR TRIP11
Column: CPR-57-e13547-s001.xlsx-工作表1-Unnamed_1

Paper: PMC10849785
